Paper: PMC7305691
Gene lists read by software from the paper's tables and supplementary files (Rummagene). Names were converted to human gene symbols, whatever the organism studied; row order is not kept.

Column: mv-v26-445.nxml--Gene
Caption: 604705, TTPA, and IFT140 [Gene ID 9742; OMIM 614620], all of which were homozygous (**Table 4**)  Classification of candidate genes and their variantsRP unaffectedRP1TTPAMERTKRLBP1IFT140
Genes (5): IFT140, MERTK, RLBP1, RP1, TTPA
